Paper: PMC11350473
Gene lists read by software from the paper's tables and supplementary files (Rummagene). Names were converted to human gene symbols, whatever the organism studied; row order is not kept.

Column: jamanetwopen-e2426234.nxml-Table_2-Gene
Genes (5): ADRB1, CACNB2, EDNRA, KCNJ11, SCNN1D

Column: jamanetwopen-e2426234-s001.pdf-3-ACE
Genes (9): ACE, ADRA1A, AGTR1, CACNA1C, EDNRA, GUCY1A2, GUCY1B1, NR3C2, PDE5A
